Paper: PMC8851354 (part 2 of 2)
Source: Rummagene, which extracts columns of genes from supplementary tables. Genes are given as human symbols even where the study used another organism, and not in the table's order.

Column: Table_6.xlsx-FUS-DDIT3_reg_STAT3-bound-Supplementary_Table_6_Genes_regulated_by_FUS-DDIT3_that_are_STAT3_targets_in_at_least_two_cell_lines
Caption: at least two out of the three evaluated cell types ( Figure 3C and **Supplementary Table 6**)  Click here for additional data file
Genes (270): ABL1 ACTL8 ADAM12 ADAM9 ADGRE2 ADGRE5 ADGRL4 ADTRP AIM2 AJAP1 ALPK1 ANKRD28 ANTXR1 ANXA10 ANXA3 AP3S1 APOL2 ATAD3B ATF3 ATP10D ATP2B1 BACH1 BCAP29 BCL2L1 BCL6 BHLHE40 BICC1 BMAL1 BMERB1 BNC2 BNIP3L BTG2 C1S CASP1 CASP4 CBLB CD109 CD44 CD82 CDH4 CEMIP CIITA CLMN CMBL COL4A2 COL4A6 COL6A3 CSF1 CSGALNACT1 CTSB CXADR CYB561 DCC DCLK1 DDR2 DLC1 DPYD EDIL3 EEIG1 EFEMP1 EFNA5 EML2 EMP1 EPAS1 ETV1 FAM174A FAM20C FGD6 FGF12 FHL2 FHOD3 FKBP9 FMN2 FMNL2 FN1 FNDC3B FOXK1 FRMD6 FSTL1 GALNT15 GBE1 GBP2 GDF15 GFPT2 GNA12 GPRC5A H6PD HBP1 HECW2 HHAT HIP1 HIVEP2 HTRA1 ICAM1 ID1 IFI16 IFNGR1 IGFBP7 IL1A IL1B IL24 IL6R IL7R INTS5 IRAK2 IRF2BP2 ISG20 ITGA1 ITGB1 ITGB2 ITPRID2 KCNAB2 KIAA1217 KRT7 KRT8 KRT80 LAMA4 LCA5 LDLRAP1 LHFPL2 LIMA1 LIMCH1 LMNA LMO7 LNPEP LRRC20 LRRC4C LTBP2 LYPD1 MAOA MAP4K4 MAP7 MB21D2 MBNL1 MCF2L MCF2L2 MCTP2 MED10 MERTK MME MMP9 MOB3B MPZL2 MPZL3 MYBL1 MYOM3 NAMPT NAV3 NCOA7 NEGR1 NHSL2 NLRC5 NMI NNT NOC2L NOTCH2 NPAS2 NR3C1 NREP NRIP1 NT5E OGFRL1 PBDC1 PDGFC PDLIM1 PDZD2 PELI2 PHLDA1 PHLDB2 PITPNC1 PLCH1 PLD1 PLK2 PLOD2 PLXNA1 PMEPA1 PNMA2 PPM1H PPP3CA PRDM1 PRIMPOL PTP4A1 PTPN12 PTPN14 PTPRE QKI RAB27A RAB27B RBM26 RBMS1 RBMS3 RGS2 RIN2 RITA1 RNF43 RTN1 RUNX2 S100A11 SCARB2 SCCPDH SDC1 SERPINB2 SERPIND1 SH3PXD2A SH3RF1 SHC4 SHROOM2 SLC1A3 SLC25A37 SLC25A45 SLC35F6 SLC39A10 SLC4A7 SLC7A8 SMAD3 SNAI2 SNX9 SPIRE1 SPOCK1 SRGN STARD13 STK38L STRIP2 STX1A STXBP2 SUSD1 SYTL2 SYTL3 SYTL5 TACC2 TBC1D2 TBCB TBL1XR1 TCF7L2 TENM2 TEX29 TFAP2C TGFBR2 TGM2 THEMIS2 TIAM1 TMEM156 TMEM64 TNFRSF11B TNFRSF25 TNFRSF9 TNFSF15 TNFSF8 TNS3 TRABD2A TRPS1 TSPAN1 TSPAN5 TUT7 VDR VIRMA VSTM1 WFDC3 WHRN WSCD1 XRN2 ZBTB38 ZC3H3 ZEB2 ZFP36L1 ZMIZ1 ZNF341 ZNF558 ZNF620 ZNF827

Column: Table_6.xlsx-Ruxolitinib_reg_STAT3-bound-Supplementary_Table_6_Genes_regulated_by_ruxolitinib_that_are_STAT3_targets_in_at_least_two_cell_lines
Caption: at least two out of the three evaluated cell types ( Figure 3C and **Supplementary Table 6**)  Click here for additional data file
Genes (297): ABCC3 ABL2 ACSL3 ACTN1 ADAR ADGRE2 ADGRE5 ADGRG1 AGRN AHNAK2 AKAP13 AKIRIN2 AMOTL2 ANK2 ANO6 ANXA1 ANXA3 AP1B1 APOL1 APOL6 APP ARMC5 ARPC5L ATP2B4 AUH B3GAT3 BACH1 BAD BASP1 C12orf75 C1RL C1orf198 CACNA2D4 CALB2 CAMTA1 CAPRIN1 CAV2 CCDC112 CCN2 CD109 CD44 CD58 CDCP1 CDH13 CDK5RAP2 CDKN3 CEMIP CENPW CHIC2 CHST15 CHSY1 CIITA CLDN4 CLEC16A CLINT1 CMTM7 COL6A3 COQ2 CRKL CRTC3 CTNNB1 DAP DAPK3 DDR2 DGCR2 DGKD DLG3 DLG5 DNAJB11 DOCK9 DOP1B DST DTNB DUSP1 EED EEF1A1 EMB EMG1 EML2 ERCC6L2 ERRFI1 ETS2 EXOSC9 EXTL3 FADD FAM81A FHL1 FLNB FN1 FNDC3A FRYL FYCO1 GADD45B GCK GMDS GNB2 GSN H4C3 H6PD HEATR1 HELB HIVEP2 HPCAL1 ICAM1 ID3 IER2 IER3 IGF1R IGF2BP1 IGF2BP3 IKBKB IL15RA IL1B IL4R IL6R INPP5F INSIG1 IQGAP1 IRAK2 ITGA2 ITM2B ITPRIPL2 JAK1 JUN KCNAB2 KDSR KIAA1671 KRT10 LAMA4 LAMB1 LAMB3 LAMC2 LATS2 LDLR LOXL2 LPCAT1 LPP LRBA LRP5 LSM3 LTBP2 LURAP1L LYPD1 LYSMD1 MACF1 MAD2L2 MAFF MAP2K3 MAP3K9 MAPKAPK3 MARCHF5 MAST4 MCTP2 MDC1 MED14 MERTK MMP9 MPZL1 MSI2 MSRA MTPN MTRF1L MYCBP2 MYH9 MYO18B MYOF MYOM3 NDFIP1 NDRG1 NDUFAF6 NFE2L2 NFIC NFKBIA NIBAN1 NID1 NMT1 NPC1 NR1D1 NRP1 NT5C NUCB1 OSBPL6 PAM PAPPA PCMT1 PDK3 PER1 PFKM PFKP PGPEP1 PIM1 PJA2 PKIG PLA2G4C PLXNA1 PMS2 POLG PPARD PPIF PPP1R15B PPP2CA PREP PRIMPOL PRNP PRRC2C PSD3 PTBP1 PTPN14 PXDC1 PYGB RAB10 RAB20 RAB27B RAD51C RCN1 REPS2 RER1 RETREG3 RGMB RHEB RHOBTB2 RHPN2 RITA1 RMC1 RNF213 ROCK2 RPS6KA4 SAMD4A SCARB1 SCCPDH SDC1 SDF4 SEPTIN9 SERPINB2 SERPINE2 SGMS1 SH3GLB1 SH3RF1 SLC12A8 SLC1A5 SLC35E2B SLMAP SMAD3 SMCO4 SMG1 SNRPE SPAG9 SPATA2L SPTSSA SRD5A3 SREBF2 SRI SSBP3 SSH1 STAC STARD13 STAT2 STRADB STXBP1 TANC2 TBC1D22A TBCB TBL1X TFG TGFBR3 TGM2 THADA THEMIS2 TIAM1 TIPIN TKT TMEM131 TNFRSF25 TNFSF15 TPBG TRAF4 TRAK2 TRIB3 TRIM25 TRIO TSPAN3 TSSC4 TXNIP UBE2E2 UBE2H UBE2J2 UGGT1 USP24 USP40 VPS51 WASF1 YLPM1 YWHAG ZBTB7B ZNF281 ZNF460 ZNF580

Column: Table_6.xlsx-FUS-DDIT3_ruxo_reg_STAT3-bound-Supplementary_Table_6_Genes_regulated_by_both_FUS-DDIT3_and_ruxolitinib_that_are_STAT3_targets_in_at_least_two_cell_lines
Caption: at least two out of the three evaluated cell types ( Figure 3C and **Supplementary Table 6**)  Click here for additional data file
Genes (43): ADGRE2 ADGRE5 ANXA3 BACH1 CD109 CD44 CEMIP CIITA COL6A3 DDR2 EML2 FN1 H6PD HIVEP2 ICAM1 IL1B IL6R IRAK2 KCNAB2 LAMA4 LTBP2 LYPD1 MCTP2 MERTK MMP9 MYOM3 PLXNA1 PRIMPOL PTPN14 RAB27B RITA1 SCCPDH SDC1 SERPINB2 SH3RF1 SMAD3 STARD13 TBCB TGM2 THEMIS2 TIAM1 TNFRSF25 TNFSF15

Column: Table_1.xlsx-Blad1-Supplementary_Table_1_Primer_sequences_used_for_quantitative_real-time_PCR
Caption: reactions, containing 1× SYBR GrandMaster Mix (TATAA Biocenter), 400 nM of each primer (Sigma-Aldrich, **Supplementary Table 1**)  Click here for additional data file
Genes (19): CD44 CSPG4 DCUN1D5 FASN FN1 HIVEP2 IRAK2 MERTK MYLK PCK2 PLXNA1 PTS SDC1 SDF2L1 SERPINB2 SERPINE1 SH3RF1 SMAD3 TIAM1

Column: Table_5.xlsx-FUS-DDIT3_reg_FD-bound-Supplementary_Table_5_Genes_regulated_by_FUS-DDIT3_that_are_FUS-DDIT3_targets_in_MLS_402-91_cells
Caption: publicly available chromatin immunoprecipitation dataset of FUS-DDIT3 target genes in MLS 402-91 cells ( **Supplementary Table 5**)  Click here for additional data file
Genes (611): ABL1 ACAA2 ACOT2 ACP7 ACTL8 ACTN2 ADAM12 ADAM19 ADAM9 ADGRE5 ADGRL4 ADIPOR1 ADTRP AEN AIFM2 AIM2 AJAP1 AKAP12 ALDH2 ALOXE3 ALPK1 AMIGO2 ANKRD28 ANPEP ANTXR1 ANXA10 ANXA3 AP1M2 AP3S1 APCDD1L APOL2 ARFGEF1 ARFIP1 ARHGEF2 ARID1B ARL14EPL ARL4C ARMCX2 ARPC4 ARRDC1 ASB9 ASNS ATAD2 ATF3 ATP10D ATP1B1 ATP2B1 BACH1 BCAR1 BCL11B BCL2A1 BCL2L1 BCL6 BDH1 BDKRB2 BEX2 BHLHE40 BICC1 BMAL1 BMERB1 BNC2 BNIP3L BRAT1 BST2 C1R CAPG CASP4 CBFB CBLB CCDC18 CCDC80 CD274 CD44 CD82 CD99L2 CDCA7 CDH11 CDH4 CEMIP CENPE CEP83 CFAP97 CGGBP1 CHLSN CHST12 CIITA CKAP2 CLDND1 CLIC4 CLMN CLTA CLU CMBL CNTRL COG3 COL15A1 COL17A1 COL22A1 COL4A2 COL4A6 COL6A3 COMMD10 COPS2 CORO1B COX5A CPS1 CRABP2 CSF1 CSF1R CSGALNACT1 CSPG4 CTHRC1 CTNNAL1 CTSB CXADR CXCL8 CYB561 CYBRD1 CYP1A1 CYSTM1 DCLK1 DCT DCUN1D5 DDR2 DDX3Y DDX60 DESI1 DGKI DHRS3 DHX58 DLC1 DMKN DNAH6 DPYD DSE DUS3L DUSP14 EBI3 EDIL3 EEIG1 EFEMP1 EFEMP2 EFNA5 EFR3B EIF5A2 EML2 EMP1 ENPP1 ENTPD4 EPAS1 EPHB1 ETV1 FAM174A FAM20C FAM222B FAM241B FAM3A FAR2 FBN1 FBXL4 FBXO32 FCRLB FER FGD6 FGF12 FHL2 FHOD3 FILIP1 FKBP7 FKBP9 FLNC FLOT1 FLT1 FMN2 FMNL2 FN1 FNDC3B FOXK1 FRMD6 FSCN1 FSTL1 FZD6 GALNT15 GALNT16 GBE1 GBP2 GCC2 GCLM GDF15 GFPT2 GLRX GNA12 GNG2 GNGT2 GPC6 GPRC5A GTF3A GUF1 H6PD HBEGF HBP1 HECW2 HERPUD1 HHAT HIF1A HIP1 HIVEP2 HKDC1 HLA-DMA HLA-DMB HMOX2 HPS4 HSPA12A HSPA13 HTR1D HTRA1 HYCC1 ICAM1 ID1 ID2 IFI16 IFI6 IFNGR1 IFT74 IGFBP7 IL1A IL1B IL24 IL2RB IL6R IL7R ILDR2 IMP3 INHBA INPP5D INSC IRAK2 IRF2BP2 IRS1 ISCU ISG20 ITGA1 ITGA4 ITGB1 ITGB2 ITPRID2 JAG1 JUP KAT6A KCNN3 KHK KIAA1217 KIFC3 KIT KLF9 KLHL24 KLHL26 KLHL5 KNL1 KRT7 KRT8 KRT80 KRT81 LAMA4 LAT2 LDLRAP1 LHFPL2 LHX6 LIF LIMA1 LIMCH1 LIPA LIPG LMNA LMO4 LMO7 LNPEP LPCAT2 LPIN3 LPXN LRP12 LRRC15 LRRC20 LRRC4C LTBP2 LYPD1 MAGEC1 MAOA MAP4K4 MARCHF3 MAT1A MATCAP2 MB21D2 MBNL1 MBOAT2 MCF2L MCF2L2 MDGA2 MED10 MERTK MIEN1 MITF MME MMP1 MMP2 MMP9 MOAP1 MOB3B MORC3 MPP1 MRPS34 MSL1 MTMR10 MTMR14 MUC13 MYBL1 MYLK MYO5B MYO7B NAMPT NAV3 NCALD NCAM1 NCF2 NCKAP5 NCOA7 NDST1 NECTIN3 NECTIN4 NEFL NEGR1 NET1 NFRKB NHSL2 NKX2-5 NLRC5 NME7 NMI NMT2 NNT NOC4L NOTCH2 NOX4 NPAS2 NR3C1 NR4A1 NRCAM NREP NRIP3 NRP2 NRXN3 NSUN5 NT5E NUDC OCLN OGDHL OGFRL1 OLFML3 OPA3 OSGIN1 OXR1 P4HA1 PAEP PAN3 PAPSS2 PAQR7 PARL PCK2 PCOLCE2 PDGFC PDGFRB PDLIM1 PDLIM3 PDS5A PDZD2 PEAK1 PELI2 PFDN1 PFKFB2 PFN1 PHGDH PHLDA1 PHLDB2 PIAS4 PIERCE1 PLCH1 PLD1 PLEK2 PLEKHA7 PLK2 PLOD2 PLS1 PLXNA4 PMEL PMEPA1 PNMA2 POC1B POLR3H PPA2 PPIL4 PPM1H PPP1R9A PPP3CA PRDM1 PRIMPOL PSAT1 PTK7 PTP4A1 PTPN12 PTPN14 PTPRE PTPRR PTPRS PTS PXK QKI QPRT QSOX1 RAB27A RAB27B RAB28 RAB2A RAD50 RASA1 RASSF3 RB1 RBM26 RBMS1 RBMS3 RFX8 RGS4 RHBDD1 RHBDF2 RILPL2 RIN2 RIPK4 RITA1 RNF43 ROBO1 RPL22L1 RPS19BP1 RPS4Y1 RTN1 RUNX2 S100A11 SAMD3 SCARB2 SCCPDH SCG5 SCYL1 SDC1 SEC23A SEMA3B SEMA5A SENP7 SERPINB2 SERPINB8 SERPINE1 SESN2 SH3PXD2A SH3RF1 SHC4 SHROOM2 SIGMAR1 SIRT6 SKIL SLC14A1 SLC1A3 SLC22A15 SLC25A19 SLC25A25 SLC25A37 SLC25A45 SLC26A4 SLC35B2 SLC35F6 SLC38A1 SLC39A10 SLC44A1 SLC4A7 SLC67A1 SMAD1 SMAD3 SMIM14 SMPDL3B SNAI2 SNX16 SNX7 SNX9 SORBS2 SOX7 SPIRE1 SPOCK1 SPP1 SPRY4 SPTBN5 SQSTM1 SRGN ST3GAL6 ST8SIA1 STARD13 STEAP3 STK17B STK38L STX1A STXBP2 SUSD1 SYT14 SYTL2 SYTL3 SYTL5 TACC2 TAP2 TBC1D2 TBC1D23 TBCB TBL1XR1 TCEAL1 TCF7L2 TCTN1 TDO2 TENM2 TEX29 TFAP2C TGFBR2 TGM2 THBS1 THBS2 THEMIS2 TIAM1 TIMM44 TMC6 TMCO4 TMEM132B TMEM156 TMEM200A TMEM25 TMEM255B TMEM41B TMEM42 TMEM68 TMSB4X TMX3 TNC TNFRSF11B TNFRSF19 TNFRSF9 TNFSF15 TNFSF8 TNS3 TOLLIP TP53I11 TP53I3 TPO TRABD2A TRIB2 TRIM59 TRIML2 TRIQK TRMT11 TRMT61A TRPM2 TRPS1 TSC22D1 TSC22D3 TSHZ3 TSPAN1 TSPAN5 TUBE1 TUT7 UAP1 UBR3 UBXN2A UGGT2 UNC13D USP2 USP39 USPL1 UTP18 VAT1 VAT1L VCAN VCX3B VDR VEGFA VEPH1 WFDC3 WHRN WNK4 WNT5A WSCD1 WWC3 XRN2 ZBTB38 ZC3H3 ZDHHC13 ZEB2 ZFP36L1 ZMIZ1 ZNF318 ZNF341 ZNF385B ZNF516 ZNF521 ZNF558 ZNF618 ZNF620 ZNF786 ZNF827 ZNF93 ZNHIT2

Column: Table_5.xlsx-Ruxolitinib_reg_FD-bound-Supplementary_Table_5_Genes_regulated_by_ruxolitinib_that_are_FUS-DDIT3_targets_in_MLS_402-91_cells
Caption: publicly available chromatin immunoprecipitation dataset of FUS-DDIT3 target genes in MLS 402-91 cells ( **Supplementary Table 5**)  Click here for additional data file
Genes (798): ABCC1 ABCC3 ABHD17C ABHD2 ABHD3 ABHD4 ABITRAM ABL2 ABR ABTB1 ACCS ACSL3 ACTMAP ACTN1 ACTR5 ADAR ADGRE5 ADGRG1 ADI1 ADIPOR1 AFG3L2 AGGF1 AGPS AHNAK AHNAK2 AKAP13 AKIRIN2 AKT2 ALDH1L1 ALDH3B1 ALG2 ALG5 AMBRA1 AMOTL2 ANAPC11 ANK2 ANO6 ANP32B ANXA1 ANXA3 AP1B1 AP1S2 APBA2 APOL6 APP ARAP1 ARAP3 AREL1 ARFGEF2 ARHGDIB ARL4C ARMC10 ARMC5 ARPC5L ASXL2 ATF4 ATG3 ATOSB ATP1B1 ATP2B4 ATP5MC1 ATP5MF ATP5MG AUH B3GALNT2 B3GAT3 B3GNT2 BACH1 BASP1 BAZ2A BCL11A BCL2A1 BDH1 BICD1 BIN1 BIRC6 BTBD19 C12orf75 C14orf132 C1RL C1orf198 C22orf39 CACNA2D4 CACYBP CAD CALCOCO1 CALM2 CALR CAMSAP2 CAMTA1 CAPN15 CAPN5 CAPRIN1 CAPZB CAV2 CC2D1B CCDC106 CCDC112 CCDC57 CCDC6 CCN1 CCN2 CCNB1 CCND1 CCND3 CCNE2 CD44 CD47 CD58 CD99L2 CDC42EP1 CDCP1 CDH11 CDH13 CDK17 CDK18 CDK5RAP2 CDKN3 CEBPG CEMIP CENPH CENPN CEP170 CEP192 CHAMP1 CHD8 CHIC2 CHN1 CHST15 CHST3 CHSY1 CIAO2A CIITA CKS2 CLASP1 CLCN6 CLDN4 CLEC16A CLINT1 CLMB CLPTM1 CLTC CLUH CMAS CMTM7 CNIH4 CNRIP1 COL4A5 COL6A3 COMMD7 COMTD1 COQ2 CORO1B COTL1 CPT2 CREB3L2 CREBBP CRIP2 CRKL CROCC CRTAP CRTC3 CSF1R CSPG4 CST3 CTNNB1 CUL4A CYTH4 DAP DAPK3 DCUN1D3 DCUN1D5 DDR2 DDRGK1 DDX11 DDX54 DGKD DGKZ DHTKD1 DHX37 DHX40 DLG3 DLG5 DLGAP4 DMRTA1 DNAAF2 DNAJB11 DNAJC1 DOCK1 DOCK9 DOHH DOP1B DPH1 DST DTNB DUSP1 DVL2 E4F1 EBI3 EBPL EED EEF1A1 EEF2 EEFSEC EHD2 EIF2S1 EIF4A3 EIF4EBP1 ELAVL1 ELK4 EMB EMC8 EMG1 EML2 ENTPD6 EPS15 ERAP1 ERBIN ERH ERRFI1 ETS2 EXOSC8 EXOSC9 EZH2 FADD FAM13B FAM174C FAM50A FAM53C FAM81A FANCL FASTK FAXDC2 FBRSL1 FBXO32 FBXO34 FDX1 FGFRL1 FHL1 FILIP1 FKBP5 FLNB FLNC FN1 FNDC3A FOSL1 FRYL FSTL3 GAA GADD45B GCN1 GGNBP2 GIGYF2 GLRX2 GLRX5 GM2A GMCL1 GMDS GNB2 GOLGA4 GOLGB1 GPR132 GPRC5B GSN GTF3A GTF3C6 GUSB H2AZ1 H3-3B H6PD HACD1 HAGH HBE1 HDAC2 HDHD2 HEATR1 HEG1 HEXB HIBADH HIPK2 HIVEP1 HIVEP2 HLA-C HMG20B HMGN1 HNRNPA0 HNRNPLL HOMER3 HPCAL1 HS1BP3 HSPG2 HYAL2 HYOU1 ICAM1 ID3 IER2 IER3 IFNGR2 IFT25 IGF1R IGF2BP1 IGF2BP3 IGF2R IL15RA IL17RA IL1B IL2RB IL4R IL6R ILKAP INAFM1 INF2 INPP5F INSIG1 IQGAP1 IRAK2 IRS1 ISCU ITGA2 ITGA3 ITGB1BP1 ITM2B ITPK1 ITPR3 ITPRIPL2 ITSN2 JAG1 JAK1 JUN JUP KCNMA1 KDM4A KDSR KIAA0319L KIAA1671 KIF18B KIRREL1 KLHDC2 KLHL3 KMT2C KMT2D KRTAP2-3 LAMA4 LAMB1 LAMB3 LAMC2 LARP1 LASP1 LATS2 LAYN LDAF1 LDLR LHX4 LIF LIFR LIPG LIPT2 LOXL1 LOXL2 LPCAT1 LPIN3 LPP LRATD1 LRBA LRFN4 LRP5 LRR1 LRRC15 LRRC8A LRRC8C LRRFIP2 LSM3 LTBP2 LTBP4 LURAP1L LYPD1 LYSMD1 LZTS2 MACF1 MAD2L1 MADD MAFF MAN2C1 MANF MAP2K3 MAP2K5 MAP3K14 MAP3K9 MAP4 MAPKAPK3 MAPKBP1 MARCHF4 MARCKSL1 MAST4 MAT1A MBD1 MBOAT2 MCAM MCM2 MCRIP2 MCUR1 MDC1 MDN1 MED14 MED24 MELTF MERTK METTL21A MGRN1 MIEN1 MMP2 MMP9 MOB2 MOV10 MPHOSPH6 MPZL1 MROH1 MRPS14 MSI2 MSRA MT1E MTA1 MTCH1 MTHFR MTMR14 MTRF1L MTX2 MVK MYADM MYCBP2 MYH13 MYH2 MYH4 MYH9 MYLK MYO18A MYO18B MYOF NARS2 NBAS NBEA NCKAP5 NCLN NCOR1 NCS1 NDE1 NDFIP1 NDRG1 NDUFA12 NDUFAF6 NEDD8 NEK6 NFE2L1 NFE2L2 NFIC NFKBIA NFKBIL1 NIBAN1 NID1 NIPA2 NIPSNAP2 NLN NLRP1 NMT1 NOC4L NOL4L NOL7 NPC1 NR1D1 NR2F6 NRDE2 NRP1 NSUN2 NT5C NTHL1 NUDT14 OAZ1 OCEL1 OGDH OPHN1 OPTN OSBPL6 OSBPL7 OSTM1 OTUB2 OTULINL P3H1 P3H4 PABPC1L PABPN1 PAEP PAM PAN2 PAPLN PAPPA PARL PARP14 PC PCDHGB4 PCDHGC3 PCK2 PCM1 PCMT1 PDCD6 PDE4A PDP1 PDPR PELP1 PER1 PFKP PGF PGPEP1 PGRMC1 PHACTR1 PHF1 PHF12 PHF8 PHLDA2 PHLDB1 PHYHIP PIK3C2A PIM1 PJA2 PKIG PKP3 PKP4 PLA2G12A PLA2G4C PLA2G6 PLEKHF1 PLEKHO2 PLOD1 PLXNA4 PLXNB2 PM20D2 PMS2 PNPLA6 POFUT2 POGZ POLE4 POLG POLR1A POLR3H POLRMT POMGNT2 POMP POP5 POPDC3 PPARD PPIF PPM1D PPM1F PPM1G PPP1R15B PPP2CA PPP4C PRDM15 PRELID1 PREP PREX1 PRIMPOL PRNP PRPF19 PRPSAP1 PRRC2C PSD3 PSMD3 PSME3 PSMG4 PTBP1 PTBP3 PTK2B PTPN14 PTPN23 PTS PVR PXDC1 PYGB QDPR RAB10 RAB20 RAB27B RAB2A RABEP1 RABGAP1L RALY RAP1B RB1 RCE1 RCHY1 RCN1 RCN2 REPS2 REST RFK RGMB RHBDF2 RHEB RHOBTB2 RHPN2 RIN1 RIPK4 RITA1 RMC1 RNASEH2B RNF10 RNF149 RNF166 RNF213 RNF40 ROCK2 RP9 RPL12 RPS6KB2 RPTOR RRAGA SACK1D SAMD4A SAMD8 SASH1 SBF2 SCARB1 SCCPDH SDC1 SDHAF1 SELENOT SEMA7A SEPTIN9 SERP1 SERPINB2 SERPINE1 SERPINE2 SERPINF2 SESN1 SET SETX SF3A2 SGMS1 SH3GLB1 SH3RF1 SH3RF2 SHISA4 SIAE SIGMAR1 SIN3A SIPA1L3 SKP1 SLBP SLC12A8 SLC1A5 SLC30A3 SLC33A2 SLC35E2B SLC44A1 SLC44A2 SLC45A3 SLC61A1 SLC9A7 SLMAP SMAD3 SMCO4 SMCR8 SMG1 SMIM10L1 SNRPC SNRPE SNRPG SNX3 SNX4 SOCS2 SORBS3 SPAG9 SPATA2L SPPL2A SPR SPRY4 SPRYD4 SPTAN1 SPTSSA SRD5A3 SREBF2 SRI SRP68 SRPX2 SSBP3 SSH1 ST3GAL1 STAC STARD13 STAT2 STEAP3 STK11IP STXBP1 SURF6 SYBU TACC3 TANC1 TANC2 TAOK1 TBC1D17 TBC1D22A TBCB TBL1X TBL2 TBPL1 TCF3 TDRD3 TECPR2 TGFBR3 TGM2 THADA THEMIS2 TIAM1 TIPIN TKT TMC6 TMED2 TMEM131 TMEM132B TMEM138 TMEM14A TMEM158 TMEM243 TNC TNFRSF21 TNFSF15 TOGARAM1 TOR3A TP53RK TPBG TPD52 TRAF1 TRAF4 TRAK2 TRAPPC9 TRIB3 TRIM25 TRIM27 TRIO TRIP13 TRIP6 TRMT2A TRMT6 TRPC4AP TSEN15 TSPAN3 TSSC4 TUBGCP3 TWF1 TWSG1 TXLNA TXNIP TYMS UAP1 UBE2D2 UBE2D3 UBE2E2 UBE2E3 UBE2G1 UBE2H UBE2J2 UBR4 UCHL3 UNC13B UNC45A UNG URB1 UROS USP14 USP20 USP24 USP40 VANGL1 VAPA VCL VPS13B VPS41 VPS51 WASF1 WDR5 WNK1 YLPM1 YTHDF1 YWHAG ZBTB40 ZBTB44 ZBTB7B ZC3H11A ZCCHC24 ZDBF2 ZHX2 ZNF281 ZNF283 ZNF460 ZNF574 ZNF771 ZNF8 ZWINT

Column: Table_5.xlsx-FUS-DDIT3_ruxo_reg_FD-bound-Supplementary_Table_5_Genes_regulated_by_both_FUS-DDIT3_and_ruxolitinib_that_are_FUS-DDIT3_targets_in_MLS_402-91_cells
Caption: publicly available chromatin immunoprecipitation dataset of FUS-DDIT3 target genes in MLS 402-91 cells ( **Supplementary Table 5**)  Click here for additional data file
Genes (88): ADGRE5 ADIPOR1 ANXA3 ARL4C ATP1B1 BACH1 BCL2A1 BDH1 CD44 CD99L2 CDH11 CEMIP CIITA COL6A3 CORO1B CSF1R CSPG4 DCUN1D5 DDR2 EBI3 EML2 FBXO32 FILIP1 FLNC FN1 GTF3A H6PD HIVEP2 ICAM1 IL1B IL2RB IL6R IRAK2 IRS1 ISCU JAG1 JUP LAMA4 LIF LIPG LPIN3 LRRC15 LTBP2 LYPD1 MAT1A MBOAT2 MERTK MIEN1 MMP2 MMP9 MTMR14 MYLK NCKAP5 NOC4L PAEP PARL PCK2 PLXNA4 POLR3H PRIMPOL PTPN14 PTS RAB27B RAB2A RB1 RHBDF2 RIPK4 RITA1 SCCPDH SDC1 SERPINB2 SERPINE1 SH3RF1 SIGMAR1 SLC44A1 SMAD3 SPRY4 STARD13 STEAP3 TBCB TGM2 THEMIS2 TIAM1 TMC6 TMEM132B TNC TNFSF15 UAP1
